Paper: PMC10063665 (part 5 of 9)
Gene lists read by software from the paper's tables and supplementary files (Rummagene). Names were converted to human gene symbols, whatever the organism studied; row order is not kept.

Column: 42003_2023_4683_MOESM7_ESM.xls-6-hg19_kgXref_geneSymbol
Caption: for those involved in neurodevelopment and neurodevelopmental and neurological disease (Fig. 1f, Supplementary Data **4**)  Supplementary Data 4
Genes (980): AARS2, ABCC10, ABCF1, ABHD16A, ABRACL, ABT1, ACAT2, ACOT13, ADAT2, ADGB, ADGRB3, ADGRF1, ADGRF4, ADGRF5, ADGRG6, ADTRP, AFDN, AFG1L, AGER, AGPAT1, AGPAT4, AHI1, AIF1, AIG1, AK9, AKAP12, AKAP7, AKIRIN2, ALDH5A1, ALDH8A1, AMD1, ANKRD6, ANKRD66, ANKS1A, APOBEC2, APOM, ARFGEF3, ARG1, ARHGAP18, ARID1B, ARMC12, ARMC2, ASCC3, ASF1A, ATAT1, ATF6B, ATG5, ATP6V1G2, ATXN1, B3GALT4, B3GAT2, BACH2, BAG2, BAG6, BAK1, BCKDHB, BCLAF1, BEND3, BEND6, BICRAL, BLOC1S5, BLTP3A, BMP5, BMP6, BNIP5, BPHL, BRD2, BRPF3, BTBD9, BTN1A1, BTN2A1, BTN2A2, BTN3A1, BTN3A2, BTN3A3, BTNL2, BYSL, C2, C4A, C4B_2, C6orf118, C6orf120, C6orf132, C6orf136, C6orf141, C6orf15, C6orf163, C6orf47, C6orf52, C6orf58, C6orf62, C6orf89, CAGE1, CALHM4, CALHM5, CALHM6, CAP2, CAPN11, CARMIL1, CASP8AP2, CCDC167, CCDC170, CCDC28A, CCHCR1, CCN2, CCN6, CCNC, CCND3, CCR6, CD109, CD164, CD2AP, CD83, CDC40, CDC50A, CDC5L, CDK19, CDKAL1, CDKN1A, CDSN, CDYL, CENPQ, CENPW, CEP162, CEP43, CEP57L1, CEP85L, CFAP206, CFB, CGA, CGAS, CILK1, CITED2, CLDN20, CLIC1, CLIC5, CLPS, CLPSL1, CLPSL2, CLVS2, CMTR1, CNKSR3, CNPY3, CNR1, COL10A1, COL11A2, COL12A1, COL19A1, COL21A1, COL9A1, COQ3, COX7A2, CPNE5, CRIP3, CRISP1, CRISP2, CRISP3, CSNK2B, CTAGE9, CUL7, CUL9, CUTA, CYB5R4, CYP21A2, CYP39A1, DAAM2, DACT2, DAXX, DCBLD1, DCDC2, DCPH1, DDAH2, DDO, DDR1, DDX39B, DDX43, DEF6, DEFB110, DEFB112, DEFB113, DEFB114, DEK, DHX16, DLK2, DLL1, DNAH8, DNPH1, DOP1A, DPPA5, DRC5, DSE, DSP, DST, DTNBP1, DUSP22, DXO, DYNLT1, DYNLT2, E2F3, ECHDC1, ECI2, ECT2L, EDN1, EEF1A1, EEF1E1, EFHC1, EGFL8, EHMT2, ELOVL2, ELOVL4, ELOVL5, ENPP1, ENPP3, ENPP4, ENPP5, EPB41L2, EPHA7, EPM2A, ERMARD, ERVFRD-1, ESR1, ETV7, EXOC2, EYA4, EYS, EZR, F13A1, FABP7, FAM120B, FAM135A, FAM162B, FAM184A, FAM217A, FAM229B, FAM50B, FAM8A1, FANCE, FARS2, FAXC, FBXL4, FBXO30, FBXO5, FBXO9, FGD2, FHL5, FIG4, FILIP1, FKBP5, FKBPL, FLOT1, FNDC1, FOXC1, FOXF2, FOXO3, FOXP4, FOXQ1, FRK, FRMD1, FRS3, FUCA2, FUT9, FYN, GABBR1, GABRR1, GABRR2, GCLC, GCM1, GCM2, GCNT2, GFOD1, GFRAL, GINM1, GJA1, GJA10, GJB7, GLO1, GLP1R, GLYATL3, GMDS, GMNN, GMPR, GNL1, GNMT, GOPC, GPANK1, GPLD1, GPR31, GPR6, GPR63, GPRC6A, GPSM3, GPX5, GPX6, GRIK2, GRM1, GRM4, GSTA1, GSTA2, GSTA3, GSTA4, GSTA5, GTF2H4, GTF2H5, GTF3C6, GTPBP2, GUCA1A, GUCA1B, H1-1, H1-2, H1-3, H1-4, H1-5, H1-6, H2AC1, H2AC11, H2AC12, H2AC14, H2AC15, H2AC16, H2AC17, H2AC4, H2AC6, H2AC7, H2AC8, H2BC1, H2BC11, H2BC12, H2BC13, H2BC14, H2BC15, H2BC17, H2BC3, H2BC5, H2BC9, H3C1, H3C10, H3C11, H3C12, H3C2, H3C3, H3C4, H3C6, H3C7, H3C8, H4C1, H4C11, H4C12, H4C13, H4C2, H4C3, H4C4, H4C5, H4C6, H4C7, H4C8, H4C9, HACE1, HBS1L, HCRTR2, HDAC2, HDDC2, HDGFL1, HEBP2, HECA, HEY2, HFE, HINT3, HIVEP1, HIVEP2, HLA-A, HLA-B, HLA-C, HLA-DMA, HLA-DMB, HLA-DOA, HLA-DOB, HLA-DPA1, HLA-DPB1, HLA-DQA1, HLA-DQA2, HLA-DQB1, HLA-DQB2, HLA-DRA, HLA-DRB1, HLA-DRB5, HLA-E, HLA-F, HLA-G, HMGA1, HMGCLL1, HMGN3, HMGN4, HS3ST5, HSD17B8, HSF2, HSP90AB1, HSPA1A, HSPA1B, HSPA1L, HTR1B, HTR1E, HUS1B, IBTK, ID4, IER3, IFNGR1, IGF2R, IL17A, IL17F, IL20RA, IL22RA2, ILRUN, IMPG1, IP6K3, IPCEF1, IRAK1BP1, IRF4, ITPR3, IYD, JARID2, KATNA1, KCNK16, KCNK17, KCNK5, KCNQ5, KCTD20, KDM1B, KHDC1, KHDC1L, KHDC3L, KHDRBS2, KIAA0319, KIAA0408, KIAA1586, KIF13A, KIF25, KIF6, KIFC1, KLC4, KLHDC3, KLHL31, KLHL32, KPNA5, L3MBTL3, LAMA2, LAMA4, LATS1, LCA5, LEMD2, LGSN, LHFPL5, LIN28B, LMBRD1, LPA, LRFN2, LRP11, LRRC1, LRRC73, LSM2, LST1, LTA, LTB, LTV1, LY6G5B, LY6G5C, LY6G6C, LY6G6D, LY6G6F, LY86, LYRM2, LYRM4, MAD2L1BP, MAK, MAN1A1, MANEA, MAP3K4, MAP3K5, MAP3K7, MAP7, MAPK13, MAPK14, MARCKS, MAS1, MAS1L, MBOAT1, MCCD1, MCHR2, MCM3, MCM9, MCUR1, MDC1, MDFI, MDGA1, MDN1, ME1, MEA1, MED20, MED23, MEP1A, METTL24, MICA, MICAL1, MICB, MLIP, MLN, MMS22L, MMUT, MOCS1, MOG, MOXD1, MPC1, MPIG6B, MRAP2, MRPL14, MRPL18, MRPL2, MRPS10, MRPS18A, MRPS18B, MRS2, MTCH1, MTCL3, MTFR2, MTHFD1L, MTO1, MTRES1, MTRF1L, MUC21, MUC22, MUCL3, MYB, MYCT1, MYLIP, MYLK4, MYO6, NCOA7, NCR2, NCR3, NDUFAF4, NEDD9, NELFE, NEU1, NFKBIE, NFKBIL1, NFYA, NHLRC1, NHSL1, NKAIN2, NKAPL, NMBR, NOL7, NOTCH4, NOX3, NQO2, NR2E1, NRM, NRN1, NRSN1, NT5DC1, NT5E, NUDT3, NUP153, NUP43, NUS1, OARD1, OGFRL1, OLIG3, OOEP, OPN5, OPRM1, OR10C1, OR11A1, OR12D2, OR12D3, OR14J1, OR2A4, OR2B2, OR2B3, OR2B6, OR2H1, OR2H2, OR2J2, OR2J3, OR2W1, OR5V1, ORC3, OSTM1, PACRG, PACSIN1, PAK1IP1, PAQR8, PBOV1, PBX2, PCMT1, PDCD2, PDE10A, PDE7B, PDSS2, PERP, PEX3, PEX39, PEX6, PEX7, PFDN6, PGBD1, PGC, PGK2, PGM3, PHACTR1, PHACTR2, PHF1, PHF10, PHF3, PHIP, PI16, PIM1, PKHD1, PKIB, PLA2G7, PLAGL1, PLEKHG1, PLG, PLN, PM20D2, PNISR, PNLDC1, PNPLA1, PNRC1, POLH, POLR1C, POLR1H, POM121L2, POPDC1, POPDC3, POU3F2, POU5F1, PPARD, PPIL1, PPIL4, PPIL6, PPP1R10, PPP1R11, PPP1R14C, PPP1R18, PPP1R3G, PPP2R5D, PPT2, PRDM1, PRDM13, PREP, PRICKLE4, PRIM2, PRKN, PRL, PRP4K, PRPH2, PRR18, PRR3, PRRC2A, PRRT1, PRSS16, PRSS35, PSMB1, PSMB8, PSMB9, PSMG4, PSORS1C1, PSORS1C2, PTCHD4, PTCRA, PTK7, PTP4A1, PTPRK, PXDC1, PXT1, QKI, QRSL1, RAB23, RAB32, RAB44, RAET1E, RAET1G, RAET1L, RANBP9, RARS2, RBM24, RCAN2, REPS1, REV3L, RFPL4B, RFX6, RGL2, RGS17, RHAG, RIMS1, RING1, RIOK1, RIPK1, RIPOR2, RIPPLY2, RMND1, RNASET2, RNF144B, RNF146, RNF182, RNF217, RNF39, RNF5, RNF8, RNGTT, ROS1, RPF2, RPL10A, RPL7L1, RPP21, RPP40, RPS10, RPS10-NUDT3, RPS12, RPS18, RPS6KA2, RRAGD, RREB1, RRP36, RSPH3, RSPH4A, RSPH9, RSPO3, RTN4IP1, RUNX2, RWDD1, RWDD2A, RXRB, SACK1B, SAMD3, SAMD5, SASH1, SAYSD1, SCAF8, SCAND3, SCGN, SCML4, SCUBE3, SDHAF4, SEC63, SENP6, SERAC1, SERINC1, SERPINB1, SERPINB6, SERPINB9, SESN1, SF3B5, SFT2D1, SFTA2, SGK1, SH3BGRL2, SHPRH, SIM1, SIRT5, SKIC2, SLC16A10, SLC17A1, SLC17A2, SLC17A3, SLC17A4, SLC17A5, SLC18B1, SLC22A1, SLC22A16, SLC22A2, SLC22A23, SLC22A3, SLC22A7, SLC25A27, SLC26A8, SLC29A1, SLC2A12, SLC35A1, SLC35B2, SLC35B3, SLC35D3, SLC35F1, SLC39A7, SLC44A4, SLC60A2, SMAP1, SMIM13, SMIM29, SMIM8, SMLR1, SMOC2, SMPD2, SMPDL3A, SNAP91, SNRNP48, SNRPC, SNX14, SNX3, SNX9, SOBP, SOD2, SOX4, SPACA1, SPATS1, SPDEF, SRF, SRPK1, SRSF12, SRSF3, SSR1, STK38, STMND1, STX11, STX7, STXBP5, SUMO4, SUPT3H, SYCP2L, SYNCRIP, SYNE1, SYNGAP1, SYNJ2, SYTL3, TAAR1, TAAR2, TAAR5, TAAR6, TAAR8, TAAR9, TAB2, TAF11, TAF8, TAGAP, TAP1, TAP2, TAPBP, TBC1D22B, TBC1D32, TBC1D7, TBCC, TBP, TBPL1, TBX18, TBXT, TCF19, TCF21, TCP1, TCP11, TDP2, TDRD6, TEAD3, TENT5A, TFAP2A, TFAP2B, TFAP2D, TFB1M, TFEB, THBS2, THEMIS, TIAM2, TINAG, TJAP1, TMEM14A, TMEM14B, TMEM14C, TMEM151B, TMEM170B, TMEM181, TMEM200A, TMEM217, TMEM242, TMEM244, TMEM63B, TNF, TNFAIP3, TNFRSF21, TNXB, TOMM6, TPBG, TPD52L1, TPMT, TRAF3IP2, TRAM2, TRAPPC3L, TRDN, TREM1, TREM2, TREML1, TREML2, TREML4, TRERF1, TRIM10, TRIM15, TRIM26, TRIM27, TRIM31, TRIM38, TRIM39, TRIM39-RPP21, TRIM40, TRMT11, TSBP1, TSPO2, TSPYL1, TSPYL4, TSTD3P, TTBK1, TTK, TTLL2, TUBB, TUBB2A, TUBB2B, TUBE1, TULP1, TULP4, TXLNB, TXNDC5, UBD, UBE2J1, UBE3D, UBR2, UFL1, ULBP1, ULBP2, ULBP3, UNC5CL, UNC93A, UQCC2, USP45, USP49, UST, UTRN, VARS1, VARS2, VEGFA, VGLL2, VIP, VNN1, VNN2, VPS52, VTA1, VWA7, WASF1, WDR27, WDR46, WHR1, WRNIP1, WTAP, XPO5, YIPF3, ZBTB12, ZBTB2, ZBTB22, ZBTB24, ZBTB9, ZC2HC1B, ZC3H12D, ZDHHC14, ZFAND3, ZFP57, ZKSCAN3, ZKSCAN4, ZKSCAN8, ZNF165, ZNF184, ZNF292, ZNF311, ZNF318, ZNF322, ZNF391, ZNF451, ZNF76, ZSCAN12, ZSCAN16, ZSCAN23, ZSCAN26, ZSCAN31, ZSCAN9, ZUP1

Column: 42003_2023_4683_MOESM7_ESM.xls-chr7-f_Gene_ID
Caption: for those involved in neurodevelopment and neurodevelopmental and neurological disease (Fig. 1f, Supplementary Data **4**)  Supplementary Data 4
Genes (86): ABCB5, ACTR3B, ADCYAP1R1, AKAP9, ARL4A, ATP5MF-PTCD1, BRAF, CAV1, CBX3, CCDC126, CCZ1B, CDK14, CHCHD3, CHLSN, CHN2, CLDN3, COBL, COPG2, CREB5, CYTH3, DDC, DNAJB9, DOCK4, EEPD1, ERV3-1, FBXL13, GARIN1A, GIMAP8, GPER1, GPR146, GSAP, H2AZ2, HILPDA, HTR5A, HYCC1, IFT22, IFT56, IL6, INSIG1, JAZF1, KDM7A, KLRG2, LANCL2, LRRN3, LSMEM1, MAD1L1, METTL27, METTL2B, MTERF1, NCAPG2, NFE2L3, NRCAM, NRF1, NUPR2, NXPH1, NYAP1, OR2AE1, OSBPL3, PCLO, PEG10, PKD1L1, PODXL, RAB19, RCC1L, SAMTOR, SCRN1, SDHAF3, SDK1, SEC61G, SKAP2, SLC26A3, SLC37A3, SMO, SNX8, SRI, SRPK2, STRIP2, SVOPL, TRIM56, TSPAN13, ZAN, ZC3HAV1, ZNF138, ZNF273, ZNF398, ZNF680

Column: 42003_2023_4683_MOESM7_ESM.xls-chr7-l_Gene_ID
Caption: for those involved in neurodevelopment and neurodevelopmental and neurological disease (Fig. 1f, Supplementary Data **4**)  Supplementary Data 4
Genes (90): ABCB5, ACTR3C, AGFG2, AGR2, AHCYL2, AKAP9, ARMC10, ATP6V0A4, BBS9, BRAT1, CCM2, CHRM2, CLDN4, CLEC2L, COL26A1, COXFA4, CPSF4, CYCS, DDC, DLD, DOCK4, DPP6, EGFR, EIF3B, ESYT2, EXOC4, FAM133B, FAM220A, FAM221A, FKBP14, FOXK1, FZD1, GARIN1B, GIMAP7, GNGT1, GPER1, GPR146, GPR85, GTF2IRD2B, HNRNPA2B1, HOXA1, HUS1, IFT56, INSIG1, KCTD7, KLRG2, LANCL2, MATCAP2, MET, METTL27, METTL2B, MKRN1, MRM2, MRPS33, NEUROD6, NFE2L3, OCM, PIP, PNPLA8, POR, PPP1R9A, PTPN12, PURB, PUS7, SEC61G, SEMA3E, SERPINE1, SMKR1, SNX10, SP4, STEAP1, STEAP4, TMEM168, TMEM248, TOMM7, TRIL, TRIM4, TSGA13, UBN2, VOPP1, VSTM2A, XRCC2, ZAN, ZFAND2A, ZNF117, ZNF12, ZNF138, ZNF277, ZNF398, ZNF92

Column: 42003_2023_4683_MOESM7_ESM.xls-7-hg19_kgXref_geneSymbol
Caption: for those involved in neurodevelopment and neurodevelopmental and neurological disease (Fig. 1f, Supplementary Data **4**)  Supplementary Data 4
Genes (857): AASS, ABCA13, ABCB1, ABCB4, ABCB5, ABCB8, ABCF2, ABHD11, ACHE, ACTB, ACTL6B, ACTR3B, ACTR3C, ADAM22, ADAP1, ADCK2, ADCY1, ADCYAP1R1, AEBP1, AGAP3, AGBL3, AGFG2, AGK, AGMO, AGR2, AGR3, AHCYL2, AHR, AIMP2, AKAP9, AKR1B1, AKR1B10, AKR1B15, AKR1D1, ALKBH4, AMPH, AMZ1, ANKIB1, ANKMY2, ANKRD61, ANKRD7, ANLN, AOAH, AP1S1, AP4M1, AP5Z1, AQP1, ARF5, ARHGEF35, ARHGEF5, ARL4A, ARMC10, ARPC1A, ARPC1B, ASB10, ASB15, ASB4, ASIC3, ASL, ASNS, ASZ1, ATG9B, ATP5MF, ATP5MF-PTCD1, ATP6V0A4, ATP6V0E2, ATP6V1F, ATXN7L1, AUTS2, AVL9, AZGP1, BAIAP2L1, BAZ1B, BBS9, BCAP29, BCL7B, BET1, BHLHA15, BLVRA, BMPER, BPGM, BRAF, BRAT1, BRI3, BUD23, BUD31, BZW2, C1GALT1, C7orf25, C7orf33, C7orf57, CACNA2D1, CADPS2, CALCR, CALD1, CALN1, CALU, CAMK2B, CAPZA2, CARD11, CASD1, CASP2, CASTOR2, CAV1, CAV2, CBLL1, CBX3, CCDC126, CCDC136, CCDC146, CCDC71L, CCL24, CCL26, CCM2, CCT6A, CCZ1, CCZ1B, CD36, CDC14C, CDCA7L, CDHR3, CDK13, CDK14, CDK5, CDK6, CEP41, CFAP69, CFTR, CHCHD2, CHCHD3, CHLSN, CHN2, CHPF2, CHRM2, CHST12, CLCN1, CLDN12, CLDN15, CLDN3, CLDN4, CLEC2L, CLEC5A, CLIP2, CNOT4, CNPY1, CNPY4, CNTNAP2, COA1, COBL, COG5, COL1A2, COL26A1, COL28A1, COPG2, COPS6, COX19, COXFA4, CPA1, CPA2, CPA4, CPA5, CPED1, CPSF4, CPVL, CRCP, CREB3L2, CREB5, CRHR2, CROT, CRPPA, CRYGN, CTAGE15, CTAGE4, CTAGE6, CTTNBP2, CUL1, CUX1, CYCS, CYP2W1, CYP3A4, CYP3A43, CYP3A5, CYP3A7, CYP3A7-CYP3A51P, CYP51A1, CYREN, CYTH3, DAGLB, DBF4, DBNL, DDC, DDX56, DENND11, DENND2A, DGKB, DGKI, DLD, DLX5, DLX6, DMTF1, DNAAF5, DNAH11, DNAJB6, DNAJB9, DNAJC2, DNAJC30, DOCK4, DPP6, DPY19L1, DRC11L, DTX2, DUS4L, DYNC1I1, DYNC2I1, EEPD1, EFCAB10, EGFR, EIF2AK1, EIF3B, EIF4H, ELAPOR2, ELFN1, ELMO1, ELN, EN2, EPDR1, EPHA1, EPHB4, EPHB6, EPO, ERV3-1, ERVW-1, ESYT2, ETV1, EVX1, EXOC4, EZH2, FAM131B, FAM133B, FAM180A, FAM185A, FAM20C, FAM220A, FAM221A, FAM3C, FASTK, FASTKD4, FBXL13, FBXL18, FBXO24, FERD3L, FEZF1, FGL2, FIGNL1, FIS1, FKBP14, FKBP6, FKBP9, FLNC, FMC1-LUC7L2, FOXK1, FOXP2, FSCN1, FSCN3, FZD1, FZD9, GAL3ST4, GALNT11, GALNT17, GALNTL5, GARIN1A, GARIN1B, GATAD1, GBX1, GCC1, GCK, GET4, GGCT, GHRHR, GIGYF1, GIMAP1, GIMAP1-GIMAP5, GIMAP2, GIMAP4, GIMAP5, GIMAP6, GIMAP7, GIMAP8, GJC3, GLCCI1, GLI3, GNA12, GNAI1, GNAT3, GNB2, GNG11, GNGT1, GPC2, GPER1, GPNMB, GPR141, GPR146, GPR22, GPR37, GPR85, GRB10, GRID2IP, GRM3, GRM8, GSAP, GSDME, GSTK1, GTF2I, GTF2IRD1, GTF2IRD2, GTF2IRD2B, GTPBP10, GUSB, H2AZ2, HBP1, HDAC9, HECW1, HEPACAM2, HERPUD2, HGF, HIBADH, HILPDA, HIP1, HIPK2, HNRNPA2B1, HOXA1, HOXA10, HOXA11, HOXA13, HOXA2, HOXA3, HOXA4, HOXA5, HOXA6, HOXA7, HOXA9, HSPB1, HTR5A, HUS1, HYAL4, HYCC1, ICA1, IFRD1, IFT22, IFT56, IGF2BP3, IGFBP1, IGFBP3, IKZF1, IL6, IMMP2L, IMPDH1, ING3, INHBA, INMT, INSIG1, INTS1, INTS15, INTS4, IQCE, IQUB, IRF5, ITGB8, ITPRID1, JAZF1, KBTBD2, KCND2, KCNH2, KCP, KCTD7, KDELR2, KDM7A, KEL, KIAA1549, KLF14, KLHDC10, KLHL7, KLRG2, KMT2C, KMT2E, KPNA7, KRABD3, KRIT1, LAMB1, LAMB4, LAMTOR4, LANCL2, LAT2, LDB3, LEP, LFNG, LHFPL3, LIMK1, LMBR1, LMOD2, LMTK2, LOC728743, LRCH4, LRGUK, LRRC17, LRRC4, LRRC61, LRRC72, LRRD1, LRRN3, LRWD1, LSM5, LSMEM1, LUC7L2, MACC1, MAD1L1, MAFK, MAGI2, MALSU1, MATCAP2, MBLAC1, MCM7, MDFIC, MDH2, MEOX2, MEPCE, MEST, MET, METTL27, METTL2B, MGAM, MICALL2, MINDY4, MIOS, MKLN1, MKRN1, MLXIPL, MMD2, MNX1, MOGAT3, MOSPD3, MPLKIP, MRM2, MRPL32, MRPS17, MRPS24, MRPS33, MTERF1, MTURN, MUC12, MUC17, MUC3A, MUC3B, MYL10, MYL7, MYO1G, NAA38, NACAD, NAMPT, NAPEPLD, NAT16, NCAPG2, NCF1, NDUFA5, NDUFB2, NEUROD6, NFE2L3, NIPSNAP2, NME8, NOBOX, NOD1, NOM1, NOS3, NPC1L1, NPSR1, NPTX2, NPVF, NPY, NRCAM, NRF1, NSUN5, NT5C3A, NUB1, NUDCD3, NUDT1, NUP205, NUP42, NUPR2, NXPH1, NYAP1, OCM, OCM2, OGDH, OPN1SW, OR2A1, OR2A12, OR2A14, OR2A2, OR2A25, OR2A5, OR2A7, OR2AE1, OR2F1, OR2F2, OR6B1, OR6V1, OR9A2, OR9A4, ORAI2, ORC5, OSBPL3, PAPOLB, PARP12, PAX4, PAXIP1, PCLO, PCOLCE, PDAP1, PDE1C, PDGFA, PDIA4, PDK4, PEG10, PEX1, PGAM2, PHF14, PHKG1, PHTF2, PIK3CG, PILRA, PILRB, PIP, PKD1L1, PLEKHA8, PLOD3, PLXNA4, PMPCB, PMS2, PNPLA8, PODXL, POLD2, POLM, POLR1F, POLR2J, POLR2J2, POLR2J3, POM121, POM121C, POM121L12, POMZP3, PON1, PON2, PON3, POP7, POR, POT1, POU6F2, PPIA, PPP1R17, PPP1R35, PPP1R3A, PPP1R9A, PRKAG2, PRKAR1B, PRKAR2B, PRKRIP1, PRPS1L1, PRR15, PRRT4, PRSS1, PRSS37, PRSS58, PSMA2, PSMC2, PSMG3, PSPH, PTCD1, PTN, PTPN12, PTPRN2, PTPRZ1, PURB, PUS7, PVRIG, RAB19, RABGEF1, RAC1, RADIL, RALA, RAMP3, RAPGEF5, RARRES2, RASA4, RASA4B, RBAK, RBAK-RBAKDN, RBM28, RBM33, RBM48, RCC1L, RELN, REPIN1, RFC2, RHBDD2, RHEB, RINT1, RNF133, RNF148, RNF216, RNF32, RP9, RPA3, RSBN1L, RSPH10B, RSPH10B2, RUNDC3B, SAMD9, SAMD9L, SAMTOR, SAP25, SBDS, SCIN, SCRN1, SDHAF3, SDK1, SEC61G, SEM1, SEMA3A, SEMA3C, SEMA3D, SEMA3E, SERPINE1, SFRP4, SGCE, SH2B2, SHH, SKAP2, SLC12A9, SLC13A1, SLC13A4, SLC25A13, SLC25A40, SLC26A3, SLC26A4, SLC26A5, SLC29A4, SLC35B4, SLC37A3, SLC4A2, SMARCD3, SMKR1, SMO, SMURF1, SND1, SNX10, SNX13, SNX8, SOFU1, SOSTDC1, SP4, SP8, SPACDR, SPAM1, SPDYE1, SPDYE2B, SPDYE3, SPDYE5, SPDYE6, SPDYE8, SPMIP4, SPMIP7, SRI, SRPK2, SRRM3, SRRT, SSBP1, SSC4D, SSMEM1, ST7, STAG3, STARD3NL, STEAP1, STEAP1B, STEAP2, STEAP4, STK17A, STK31, STMP1, STRA8, STRIP2, STX1A, STYXL1, SUGCT, SUMF2, SUN1, SUN3, SVOPL, SYPL1, TAC1, TAF6, TARP, TAS2R16, TAS2R3, TAS2R38, TAS2R39, TAS2R4, TAS2R40, TAS2R41, TAS2R5, TAS2R60, TAX1BP1, TBL2, TBX20, TBXAS1, TCAF1, TCAF2, TECPR1, TES, TEX47, TFEC, TFPI2, TFR2, THAP5, THSD7A, TMED4, TMEM106B, TMEM120A, TMEM130, TMEM139, TMEM140, TMEM168, TMEM176A, TMEM176B, TMEM178B, TMEM184A, TMEM196, TMEM209, TMEM213, TMEM229A, TMEM243, TMEM248, TMEM270, TMEM60, TMUB1, TNPO3, TNRC18, TNS3, TOMM7, TPK1, TPST1, TRA2A, TRAPPC14, TRB, TRIL, TRIM24, TRIM4, TRIM50, TRIM56, TRIM73, TRIM74, TRIP6, TRPV5, TRPV6, TRRAP, TSC22D4, TSGA13, TSPAN12, TSPAN13, TSPAN33, TTYH3, TWIST1, TYW1, TYW1B, UBE2D4, UBE2H, UBE3C, UBN2, UFSP1, UNCX, UPK3B, UPP1, URGCP, URGCP-MRPS24, USP42, VGF, VIPR2, VKORC1L1, VOPP1, VPS37D, VPS41, VPS50, VSTM2A, VWC2, VWDE, WASL, WDR86, WDR91, WEE2, WIPF3, WIPI2, WNT16, WNT2, XRCC2, YAE1, YKT6, YWHAG, ZAN, ZBED8L, ZC3HAV1, ZC3HAV1L, ZC3HC1, ZCWPW1, ZDHHC4, ZFAND2A, ZKSCAN1, ZKSCAN5, ZMIZ2, ZNF107, ZNF117, ZNF12, ZNF138, ZNF212, ZNF273, ZNF277, ZNF282, ZNF3, ZNF394, ZNF398, ZNF425, ZNF467, ZNF479, ZNF655, ZNF679, ZNF680, ZNF713, ZNF716, ZNF727, ZNF735, ZNF736, ZNF746, ZNF775, ZNF777, ZNF783, ZNF786, ZNF789, ZNF800, ZNF804B, ZNF853, ZNF862, ZNF92, ZNHIT1, ZNRF2, ZP3, ZPBP, ZSCAN21, ZSCAN25, ZYX

Column: 42003_2023_4683_MOESM7_ESM.xls-Chr8-f_Gene_ID
Caption: for those involved in neurodevelopment and neurodevelopmental and neurological disease (Fig. 1f, Supplementary Data **4**)  Supplementary Data 4
Genes (65): ADCY8, ALKAL1, ARFGEF1, ARHGAP39, ARMC1, ASH2L, AZIN1, BPNT2, CHCHD7, CNGB3, CPA6, CSMD1, CSPP1, CYP7B1, DCTN6, DENND3, DLGAP2, DOK2, DPYSL2, DUSP26, EIF3H, GEM, GML, GPAT4, HGSNAT, HOOK3, INTS9, LAPTM4B, LY6D, LYPLA1, MED30, MMP16, MROH1, MTFR1, NEFL, NKAIN3, PABPC1, PDP1, PLAT, POTEA, PPP1R3B, PXDNL, RAB11FIP1, RAB2A, RNF19A, SLCO5A1, SNAI2, SNTG1, SPATC1, ST3GAL1, TCIM, TMEM65, TMEM67, TNKS, TRIQK, TSPYL5, UBE2V2, UBE2W, VIRMA, VPS13B, WWP1, XPO7, YTHDF3, ZMAT4, ZNF623

Column: 42003_2023_4683_MOESM7_ESM.xls-Chr8-l_Gene_ID
Caption: for those involved in neurodevelopment and neurodevelopmental and neurological disease (Fig. 1f, Supplementary Data **4**)  Supplementary Data 4
Genes (62): ADRA1A, ARFGEF1, ATAD2, ATP6V1C1, CDH17, CHD7, CLXN, CNBD1, CPA6, CYP11B1, DOCK5, DOK2, EIF3H, ELOC, ERICH5, EXT1, FNTA, GML, GOT1L1, HMBOX1, IKBKB, KCNU1, MED30, MOS, MROH1, MRPL15, MTDH, MTFR1, NKAIN3, NKX6-3, NPM2, OPLAH, OR4F21, PCMTD1, POTEA, POU5F1B, PPDPFL, PRDM14, PXDNL, RAD54B, RALYL, RB1CC1, RGS22, RIPK2, RMDN1, SDR16C5, SFRP1, SLC35G5, SLC45A4, STAR, SULF1, TNKS, TOX, TUSC3, TYW2, UNC5D, UTP23, VPS13B, YWHAZ, ZFAT, ZMAT4, ZNF707

Column: 42003_2023_4683_MOESM7_ESM.xls-8-hg19_kgXref_geneSymbol
Caption: for those involved in neurodevelopment and neurodevelopmental and neurological disease (Fig. 1f, Supplementary Data **4**)  Supplementary Data 4
Genes (645): AARD, ABRA, ADAM18, ADAM2, ADAM28, ADAM32, ADAM7, ADAM9, ADAMDEC1, ADCK5, ADCY8, ADGRA2, ADGRB1, ADHFE1, ADRA1A, ADRB3, AGO2, AGPAT5, ALKAL1, ANGPT1, ANGPT2, ANK1, ANKRD46, ANXA13, AP3M2, ARC, ARFGEF1, ARHGAP39, ARHGEF10, ARMC1, ASAH1, ASAP1, ASH2L, ASPH, ATAD2, ATP6V0D2, ATP6V1B2, ATP6V1C1, ATP6V1H, AZIN1, BAALC, BAG4, BHLHE22, BIN3, BLK, BMP1, BNIP3L, BOP1, BPNT2, BRF2, C8orf33, C8orf34, C8orf44-SGK3, C8orf48, C8orf58, C8orf74, C8orf76, C8orf82, CA1, CA13, CA2, CA3, CA8, CALB1, CATSPERQ, CCAR2, CCDC166, CCDC25, CCN4, CCNE2, CDCA2, CDH17, CEBPD, CFAP418, CHCHD7, CHD7, CHMP4C, CHMP7, CHRAC1, CHRNA2, CHRNA6, CHRNB3, CIBAR1, CLDN23, CLN8, CLU, CLVS1, CLXN, CNBD1, CNGB3, CNOT7, COL14A1, COL22A1, COLEC10, COMMD5, COPS5, COX6C, CPA6, CPNE3, CPQ, CPSF1, CRH, CRISPLD1, CSGALNACT1, CSMD1, CSMD3, CSPP1, CTHRC1, CTSB, CYC1, CYP11B1, CYP11B2, CYP7A1, CYP7B1, CYRIB, DCAF13, DCAF4L2, DCSTAMP, DCTN6, DDHD2, DECR1, DEFA1, DEFA1B, DEFA4, DEFA5, DEFA6, DEFB1, DEFB103A, DEFB104B, DEFB105A, DEFB106A, DEFB107A, DEFB107B, DEFB109B, DEFB130A, DEFB134, DEFB135, DEFB136, DEFB4A, DEFB4B, DENND3, DEPTOR, DERL1, DGAT1, DKK4, DLC1, DLGAP2, DMTN, DNAAF11, DNAJC5B, DOCK5, DOK2, DPY19L4, DPYS, DPYSL2, DSCC1, DUSP26, DUSP4, E2F5, EBAG9, EBF2, EEF1D, EFR3A, EGR3, EIF3E, EIF3H, EIF4EBP1, ELOC, ELP3, EMC2, ENPP2, ENTPD4, ENY2, EPHX2, EPPK1, ERI1, ERICH1, ERICH5, ERLIN2, ESCO2, ESRP1, EXOSC4, EXT1, EXTL3, EYA1, FABP12, FABP4, FABP5, FABP9, FAM110B, FAM135B, FAM167A, FAM86B1, FAM86B2, FAM90A10, FAM90A7, FAM91A1, FBXL6, FBXO16, FBXO25, FBXO32, FBXO43, FDFT1, FER1L6, FGF17, FGF20, FGFR1, FGL1, FHIP2B, FNTA, FOXH1, FSBP, FZD3, FZD6, GATA4, GDAP1, GDF6, GEM, GFRA2, GFUS, GGH, GINS4, GLI4, GML, GNRH1, GOLGA7, GOT1L1, GPAA1, GPAT4, GPIHBP1, GPR20, GPT, GRHL2, GRINA, GSDMC, GSDMD, GSR, GTF2E2, HAS2, HEY1, HGH1, HGSNAT, HHLA1, HMBOX1, HNF4G, HOOK3, HR, HSF1, HTRA4, IDO1, IDO2, IKBKB, IL7, IMPA1, INTS10, INTS8, INTS9, JPH1, JRK, KAT6A, KBTBD11, KCNB2, KCNK9, KCNQ3, KCNS2, KCNU1, KCNV1, KCTD9, KHDRBS3, KIF13B, KIFC2, KLF10, KLHL38, LACTB2, LAPTM4B, LEPROTL1, LETM2, LGI3, LONRF1, LOXL2, LPL, LRATD2, LRP12, LRRC14, LRRC24, LRRC69, LRRCC1, LSM1, LY6D, LY6E, LY6H, LY6K, LY96, LYN, LYNX1, LYPD2, LYPLA1, LZTS1, MAF1, MAFA, MAK16, MAL2, MAPK15, MATN2, MBOAT4, MCM4, MCMDC2, MCPH1, MED30, MFHAS1, MICU3, MMP16, MOS, MROH1, MROH5, MROH6, MRPL13, MRPL15, MRPS28, MSC, MSR1, MSRA, MTBP, MTDH, MTERF3, MTFR1, MTMR7, MTMR9, MTSS1, MTUS1, MYBL1, MYC, MYOM2, NAPRT, NAT1, NAT2, NBN, NCALD, NCOA2, NDRG1, NDUFAF6, NDUFB9, NECAB1, NEFL, NEFM, NEIL2, NIPAL2, NKAIN3, NKX2-6, NKX3-1, NKX6-3, NPBWR1, NPM2, NRBP2, NRG1, NSD3, NSMAF, NSMCE2, NTAQ1, NUDCD1, NUDT18, NUGGC, OC90, ODF1, OPLAH, OPRK1, OR4F21, OSGIN2, OSR2, OTUD6B, OXR1, PABPC1, PAG1, PARP10, PBK, PCM1, PCMTD1, PDE7A, PDGFRL, PDLIM2, PDP1, PEBP4, PENK, PEX2, PHF20L1, PHYHIP, PI15, PINX1, PIP4P2, PIWIL2, PKHD1L1, PKIA, PLAG1, PLAT, PLEC, PLEKHA2, PLEKHF2, PLPBP, PLPP5, PMP2, PNMA2, PNOC, POFUT3, POLB, POLR2K, POLR3D, POMK, POP1, POTEA, POU5F1B, PPDPFL, PPP1R16A, PPP1R3B, PPP1R42, PPP2CB, PPP2R2A, PPP3CC, PRAG1, PRDM14, PREX2, PRKDC, PRSS55, PSCA, PSD3, PSKH2, PTDSS1, PTK2, PTK2B, PTP4A3, PUF60, PURG, PXDNL, PYCR3, R3HCC1, RAB11FIP1, RAB2A, RAD21, RAD54B, RALYL, RB1CC1, RBIS, RBM12B, RBPMS, RDH10, RECQL4, REEP4, RGS20, RGS22, RHOBTB2, RHPN1, RIDA, RIMS2, RIPK2, RMDN1, RNF122, RNF139, RNF170, RNF19A, RP1, RP1L1, RPL30, RPL7, RPL8, RPS20, RRM2B, RRS1, RSPO2, RUNX1T1, SACK1A, SACK1H, SAMD12, SARAF, SBSPON, SCARA3, SCARA5, SCRIB, SCRT1, SCX, SDC2, SDCBP, SDR16C5, SFRP1, SFTPC, SGCZ, SGK3, SH2D4A, SHARPIN, SLA, SLC10A5, SLC18A1, SLC20A2, SLC25A32, SLC25A37, SLC26A7, SLC30A8, SLC33A2, SLC35G5, SLC39A14, SLC39A4, SLC45A4, SLC52A2, SLC7A13, SLC7A2, SLCO5A1, SLURP1, SMIM18, SMIM19, SNAI2, SNTB1, SNTG1, SNX16, SNX31, SORBS3, SOX17, SOX7, SPAG1, SPAG11A, SPAG11B, SPATC1, SPIDR, SQLE, ST18, ST3GAL1, STAR, STAU2, STC1, STK3, STMN2, STMN4, SULF1, SYBU, TACC1, TAF2, TATDN1, TBC1D31, TCEA1, TCF24, TCIM, TDRP, TERF1, TEX15, TG, TGS1, THAP1, THEM6, TIGD5, TM2D2, TMEM64, TMEM65, TMEM67, TMEM68, TMEM70, TMEM71, TMEM74, TNFRSF10A, TNFRSF10B, TNFRSF10C, TNFRSF10D, TNFRSF11B, TNKS, TONSL, TOP1MT, TOX, TP53INP1, TPD52, TRAM1, TRAPPC9, TRHR, TRIB1, TRIM35, TRIM55, TRIQK, TRMT9B, TRPA1, TRPS1, TSNARE1, TSPYL5, TTI2, TTPA, TUSC3, TYW2, UBE2V2, UBE2W, UBR5, UBXN2B, UBXN8, UNC5D, UQCRB, USP17L1, USP17L2, USP17L3, USP17L4, USP17L7, USP17L8, UTP23, VCPIP1, VDAC3, VIRMA, VPS13B, VPS28, VPS37A, VXN, WASHC5, WDR97, WRN, WWP1, XKR4, XKR5, XKR6, XKR9, XPO7, YTHDF3, YWHAZ, ZBTB10, ZC2HC1A, ZC3H3, ZDHHC2, ZFAND1, ZFAT, ZFHX4, ZFP41, ZFPM2, ZFTRAF1, ZHX1, ZHX2, ZMAT4, ZNF16, ZNF250, ZNF251, ZNF34, ZNF395, ZNF517, ZNF572, ZNF596, ZNF623, ZNF696, ZNF7, ZNF703, ZNF704, ZNF705A, ZNF705B, ZNF705D, ZNF705G, ZNF706, ZNF707

Column: 42003_2023_4683_MOESM7_ESM.xls-Chr9-f_Gene_ID
Caption: for those involved in neurodevelopment and neurodevelopmental and neurological disease (Fig. 1f, Supplementary Data **4**)  Supplementary Data 4
Genes (70): ABCA1, ABO, ACER2, AGPAT2, AGTPBP1, ANXA1, AQP7, ASB6, ASS1, BNC2, BRD3, CCDC183, CDK5RAP2, CTSL, DMRT1, DNAJC25-GNG10, ERP44, FBXO10, FOXB2, FRMD3, FXN, GABBR2, GAPVD1, GKAP1, GLDC, GNA14, GNAQ, GPR21, IARS1, KDM4C, KIAA1958, KLF4, LINGO2, MAPKAP1, MED27, MEGF9, MELK, MOB3B, NXNL2, OR1L3, PALM2AKAP2, PBX3, PCSK5, PLGRKT, PRUNE2, PRXL2C, PTAR1, QNG1, RC3H2, SARDH, SAXO1, SHB, SLC25A51, SLC28A3, SMC2, SNAPC3, SPTLC1, STKLD1, TDRD7, TLR4, TMC1, TOR4A, TRIM32, TRPM6, TTC39B, TUT7, UBAP2, UNC13B, VAV2, ZER1

Column: 42003_2023_4683_MOESM7_ESM.xls-Chr9-l_Gene_ID
Caption: for those involved in neurodevelopment and neurodevelopmental and neurological disease (Fig. 1f, Supplementary Data **4**)  Supplementary Data 4
Genes (64): ALDH1A1, ALDH1B1, ANKS6, AQP3, BRD3OS, C9orf40, CAAP1, CD274, CEP78, CNTLN, CYLC2, DCAF12, DIPK1B, DMRT3, DNAJC25, FOXB2, FOXE1, GAPVD1, GKAP1, GNAQ, GNG10, HNRNPK, IARS1, IDNK, INIP, INVS, KDM4C, KIF27, MAPKAP1, MED27, MEGF9, MSANTD3, NRARP, NTRK2, OR13F1, OR1L4, PALM2AKAP2, PBX3, PCSK5, PPP6C, PRRX2, PSIP1, RAD23B, RC3H1, RC3H2, REXO4, RORB, RRAGA, S1PR3, SLC24A2, SNAPC3, SPIN1, SURF6, TBC1D13, TJP2, TMEM215, TMOD1, TOMM5, TTLL11, TUT7, UBAP1, UNC13B, WDR5, ZNF484
